Source: Rummagene, which extracts columns of genes from supplementary tables. Genes are given as human symbols even where the study used another organism, and not in the table's order.

Genes (43): BCL2L1, ITGB5, CCNE1, HTATIP2, FAS, FGFR2, JUN, BAX, ETS2, CASP8, MAP2K1, ANGPT1, BCL2, MCAM, BRCA1, CHEK2, CDKN1A, ANGPT2, IFNA1, ITGB1, CXCL8, ATM, CDKN2A, ERBB2, IFNB1, ITGA4, ITGA2, IGF1, APAF1, CFLAR, AKT1, GZMA, ITGAV, E2F1, FOS, CDK4, COL18A1, BAD, CDC25A, ITGA1, ITGA3, CDK2, ITGB3
Column: 1479-5876-12-95-S1.pdf-0-Unnamed_0
Caption: invasion and metastasis. Results from this analysis are shown in table form (Additional file **1**)  Additional file 1: Table S1Gene expression analysis of cancer pathways. The 84 genes characterized in the Human Cancer Pathway Finder PCR Array (RT2 Profiler PCR Array PAHS-033R, SABioscience), and analyzed using the provided RT2 Profiler PCR Array Data Analysis v. 3.5 software [32]. Bold characters indicate genes up- or down-regulated by ≥ 2-fold and with a p-value ≤ 0.05. The analysis was performed on four MSC-CTRL, four MSC-SAR samples and three independent samples of sub-confluent U2OS cells  Click here for file

Genes (41): TNFRSF25, TNF, TWIST1, MMP9, THBS1, MMP1, TIMP3, TP53, TGFBR1, PDGFA, PDGFB, MTSS1, NFKBIA, EPDR1, SYK, VEGFA, SERPINE1, NME4, MDM2, NFKB1, RAF1, PLAUR, PIK3R1, SERPINB5, TERT, RB1, TIMP1, MTA1, TNFRSF1A, TGFB1, TNFRSF10B, PNN, SNCG, MET, MTA2, S100A4, TEK, MYC, NME1, MMP2, PLAU
Column: 1479-5876-12-95-S1.pdf-1-Unnamed_0

Genes (15): PDGFB, SERPINB5, BRCA1, COL18A1, VEGFA, CFLAR, CHEK2, MMP9, CDC25A, IGF1, ANGPT2, IFNA1, TNF, GZMA, E2F1
Column: 1479-5876-12-95.pdf-4-Unnamed_0

Paper: PMC4022272
